Paper: PMC10806268 (part 11 of 167)
Source: Rummagene, which extracts columns of genes from supplementary tables. Genes are given as human symbols even where the study used another organism, and not in the table's order.

Column: mmc5.xlsx-h_all_v2022_1_Hs_symbols-Unnamed_73
Genes (2296): A3GALT2, AANAT, ABCA12, ABCA2, ABCA3, ABCA9, ABCB1, ABCC1, ABCD1, ABHD3, ABL1, ABRAXAS1, ACAD11, ACER2, ACHE, ACOT2, ACP1, ACP3, ACP4, ACSF3, ACSL1, ACSL3, ACTA2, ACTL9, ACTN1, ACTN2, ACTN3, ACVR1, ACVR2A, ACVRL1, ADAM15, ADAM17, ADAM28, ADAMTS1, ADAMTS12, ADAMTS7, ADAMTS8, ADARB1, ADCK1, ADCY2, ADCY3, ADCY4, ADCY6, ADCY7, ADCY9, ADCYAP1R1, ADD1, ADGRA2, ADGRB1, ADGRE1, ADGRE2, ADGRG6, ADGRL1, ADGRV1, ADH1A, ADH7, ADIPOQ, ADORA2B, ADORA3, ADPGK, ADRA1B, ADRA2A, ADRB1, ADRB2, AFG3L2, AGAP4, AGBL4, AGGF1, AGO2, AGT, AGTR1, AGXT, AHNAK2, AHSG, AIF1, AIM2, AJAP1, AKAP12, AKAP6, AKT1, AKT2, AKTIP, ALOX12, ALOX5, AMACR, AMFR, AMH, AMIGO2, ANAPC1, ANAPC4, ANAPC5, ANG, ANGPT1, ANGPT4, ANK2, ANK3, ANKRD1, ANKRD53, ANO1, ANO3, ANO6, ANPEP, ANXA1, ANXA6, ANXA9, AOC1, AOC3, AP1G1, AP1S1, AP3D1, AP4M1, APC, APLNR, APOA1, APOA2, APOA5, APOBEC3B, APOBEC3F, APOBR, APOC1, APOD, APOE, APP, APPL1, AQP2, AREG, ARG2, ARHGAP26, ARHGAP6, ARHGDIG, ARHGEF2, ARHGEF28, ARHGEF3, ARHGEF35, ARHGEF37, ARHGEF6, ARHGEF9, ARIH1, ARK2C, ARL13A, ARL2, ARL3, ARL8B, ARLN, ARMC12, ARRB2, ARSG, ARSK, ASAH2, ASAH2B, ASCL1, ASCL2, ASPG, ASPM, ASS1, ASXL1, ATF2, ATF5, ATF7, ATF7IP, ATG12, ATG5, ATG7, ATP13A2, ATP1A1, ATP1A2, ATP1B2, ATP1B3, ATP2B4, ATP4A, ATP5F1E, ATP5IF1, ATP6V1D, ATP6V1G3, ATP7B, ATP8A1, ATP8A2, ATR, ATXN3, ATXN7, ATXN7L3, AURKA, AUTS2, B2M, B3GAT1, B3GNT2, B4GALT1, B4GALT5, BACE1, BAG2, BAK1, BANF1, BANK1, BAP1, BAX, BAZ1B, BAZ2A, BBS12, BBS2, BBS4, BBS9, BCAR1, BCAS2, BCCIP, BCL3, BCL6, BCOR, BDKRB1, BDNF, BECN1, BHLHA15, BIN1, BIRC2, BIRC5, BLM, BLOC1S5, BMP10, BMP2, BMP4, BMP5, BMP6, BMP7, BMPR2, BNIP3, BOK, BPNT2, BRAF, BRCA1, BRCA2, BRD1, BRSK2, BSG, BSND, BTBD7, BTC, BTK, BTN2A2, BUB1B, BUB3, BUD23, C16orf54, C1QC, C1QTNF12, C3, C5AR2, CA12, CABYR, CACNA1B, CACNA1S, CACNA2D1, CACNB2, CACNB3, CAD, CADM1, CALHM1, CALHM3, CALM1, CALM3, CAMK1, CAMK1D, CAMK2D, CAMK2G, CAMP, CAPNS2, CAPRIN2, CARD11, CARD9, CARF, CASC3, CASP2, CASP8, CASP9, CASQ1, CASTOR1, CAT, CATSPER2, CATSPERZ, CAV1, CAV3, CBL, CBLC, CBX2, CBX3, CBX5, CCAR2, CCBE1, CCL14, CCL16, CCL18, CCL23, CCL3, CCL3L1, CCN2, CCNA1, CCNB1, CCND2, CCNE1, CCNE2, CCNH, CCR1, CCR5, CCR7, CCT8, CD177, CD226, CD244, CD28, CD300A, CD36, CD38, CD3D, CD3E, CD40, CD47, CD59, CD86, CD9, CDC14A, CDC23, CDC27, CDC37, CDC42, CDC42BPG, CDC42EP3, CDC73, CDCA8, CDH15, CDH8, CDHR1, CDHR5, CDK1, CDK20, CDK9, CDKL5, CDKN1B, CEACAM1, CEACAM6, CEBPA, CEBPG, CELF1, CEMIP, CENPC, CENPE, CENPW, CENPX, CEP135, CEP250, CEP290, CEP97, CERS2, CES1, CETN3, CETP, CFAP69, CFL1, CFP, CGA, CGB3, CGN, CHD5, CHD8, CHFR, CHGA, CHI3L1, CHL1, CHMP1A, CHMP4A, CHMP4B, CHRFAM7A, CHRM3, CHRM5, CHRNA2, CHRNA3, CHRNA4, CHRNB2, CHRND, CHST11, CHST12, CHST2, CHST9, CIART, CIB4, CIDEC, CIITA, CITED1, CIZ1, CKAP4, CKAP5, CKM, CLASP1, CLC, CLCN5, CLCN6, CLCNKB, CLDN14, CLDN16, CLDN3, CLDN4, CLDN9, CLEC4C, CLEC4M, CLEC6A, CLIC6, CLIP1, CLIP3, CLN3, CLN8, CLTB, CLTC, CLTCL1, CLU, CMTM7, CNKSR2, CNMD, CNN3, CNOT12, CNP, CNR1, CNTNAP1, CNTNAP4, CNTRL, COL13A1, COL16A1, COL1A1, COL6A5, COPS8, COQ3, CORO1A, COX5A, COX6A1, COX6A2, COX6B1, CPAP, CPE, CPEB1, CPS1, CPSF4, CPT1B, CRABP2, CRACR2A, CRB1, CRBN, CREB3L1, CREB3L2, CRHBP, CRHR2, CRKL, CROT, CRP, CRTC1, CRX, CRY1, CRY2, CRYBA1, CRYBA4, CSDC2, CSDE1, CSF1, CSF2, CSF3, CSF3R, CSK, CSNK1A1, CSNK1D, CSNK1E, CSNK2A1, CSNK2B, CSTA, CTAGE15, CTC1, CTNNA3, CTNNB1, CTNS, CTSB, CTSC, CTSD, CTSG, CTSK, CTTN, CTU2, CUL3, CUX1, CX3CL1, CX3CR1, CXCL12, CXCL8, CXXC1, CYFIP1, CYP1A2, CYP2F1, CYP3A4, CYP46A1, CYP4F11, CYP4F2, CYTH2, DAB2, DAB2IP, DACH1, DAG1, DAXX, DAZL, DBI, DBN1, DBNL, DCAF13, DCANP1, DCLRE1A, DCPS, DCTN1, DCTN2, DCTN3, DCTN6, DDB2, DDC, DDIT4, DDR2, DDX1, DDX17, DDX18, DDX39B, DDX3X, DDX4, DDX56, DEFB104A, DEFB107A, DEFB136, DENND10, DENND2A, DENND2C, DFFA, DFFB, DGKA, DGKB, DGKQ, DGKZ, DGUOK, DHFR, DHRS7B, DHRSX, DHX15, DHX33, DIABLO, DIO1, DIO2, DIS3, DISC1, DKK1, DLD, DLL1, DLL4, DLX2, DLX3, DMD, DMTN, DNA2, DNAAF1, DNAAF5, DNAJB11, DNAJB2, DNAJC24, DNAJC30, DNAJC5, DND1, DNM1, DNM2, DNM3, DNTT, DNTTIP1, DOCK2, DOCK3, DOK2, DPCD, DPEP1, DPF3, DPP10, DPP4, DPYSL2, DRAP1, DRAXIN, DRD1, DRD2, DROSHA, DSC2, DTD1, DUSP19, DUSP2, DUSP26, DUSP3, DUSP5, DVL3, DYNC1LI1, DYNC2LI1, DYNLL1, DYNLL2, DYRK2, DZIP1L, E2F1, E2F3, E2F4, ECE1, ECEL1, ECSIT, ECT2, EDEM1, EDEM2, EDEM3, EDN1, EEA1, EEF1E1, EEF2, EFCAB9, EFEMP2, EFNA1, EFNA5, EFNB3, EGFR, EGR3, EHD1, EHD4, EHMT2, EIF2A, EIF2AK4, EIF2B1, EIF3B, EIF3I, EIF4A3, EIF4E, EIF4G1, EIF6, ELAPOR1, ELAPOR2, ELAVL2, ELF1, ELOVL1, ELOVL5, EMC10, EMD, EME2, EMILIN1, EMILIN2, EN1, ENPP1, ENTPD4, ENTPD8, EP400, EPB41L4B, EPB41L5, EPC1, EPGN, EPHA3, EPHA4, EPHA5, EPHB2, EPO, EPPK1, EPS15, EPS8, ERBB2, ERBB4, ERBIN, ERCC4, ERCC5, ERI2, ERN2, ERP29, ESCO2, ESR1, ESRRA, ESRRB, ETNK2, ETS1, ETV1, EVC2, EXOC3L1, EXOSC10, EXOSC2, EXOSC3, EXT1, EXTL1, EZH2, EZR, F2, F2RL2, F8, F9, FABP12, FABP5, FADD, FAH, FAIM2, FAM107A, FAM168A, FAM20C, FAM9A, FAP, FAS, FASTK, FBP1, FBXL2, FBXL7, FBXL8, FBXO17, FBXO31, FBXO5, FBXO7, FCER1G, FCGR2B, FCN3, FEN1, FFAR1, FFAR2, FGF1, FGF10, FGF18, FGF20, FGF21, FGF23, FGF9, FGFR2, FGFR4, FGG, FGR, FHOD1, FIGNL1, FKBP1B, FKBP4, FKBP6, FLNA, FLT3, FMN1, FMO3, FMR1, FOLR1, FOSL1, FOSL2, FOXC1, FOXD1, FOXE3, FOXF2, FOXG1, FOXJ1, FPR2, FREM1, FRZB, FSHB, FSHR, FST, FSTL1, FTCD, FUT1, FUT7, FUZ, FXN, FXYD1, FYCO1, FYN, FZD1, FZD10, FZD2, FZD3, FZD9, G6PC1, G6PD, GAA, GAB1, GAB2, GAB4, GABARAP, GABBR1, GABRA3, GAD2, GADD45A, GADD45G, GADD45GIP1, GAL3ST1, GALC, GALK1, GALNT13, GALNT6, GAP43, GAR1, GAS6, GBF1, GBX1, GCFC2, GCK, GCKR, GCLC, GCLM, GDAP1, GDNF, GEM, GEMIN4, GGA3, GGCX, GGT5, GGT6, GH1, GHRH, GHRHR, GHRL, GHSR, GIPC1, GIPR, GIT1, GJA1, GJD3, GLB1, GLI1, GLI2, GLO1, GLRA2, GLRX, GLUL, GNAI1, GNAI2, GNAI3, GNAT2, GNB2, GNB3, GNB4, GNB5, GNE, GNG3, GNG4, GNG5, GNL3, GNL3L, GNS, GOLGA6B, GOT2, GP1BA, GP6, GPAT4, GPATCH11, GPBAR1, GPD1, GPD2, GPER1, GPHRA, GPNMB, GPR137B, GPR161, GPR17, GPR176, GPR183, GPR31, GPR37L1, GPR84, GPRASP3, GPRC5D, GPSM3, GPX1, GPX2, GREM1, GRHL1, GRIA4, GRID2, GRIK1, GRIK3, GRIK4, GRIK5, GRIN2A, GRIN2B, GRIP1, GRIPAP1, GRK3, GRM3, GRN, GRSF1, GSDME, GSK3A, GSK3B, GSN, GSPT1, GSTM2, GSTP1, GTF2A1, GTF2E2, GTF2H2C, GTSF1, GUCY1B1, GUCY2C, GUCY2D, GZMK, H2AC14, H2AC15, H2AC18, H2AC19, H2AC8, H2AZ1, H2BC1, H2BC12L, H2BC13, H2BC14, H2BC15, H2BC17, H2BC21, H2BC26, H2BC3, H2BC6, H2BC8, H2BC9, H3-3A, H3C10, H3C11, H3C13, H3C14, H3C15, H3C3, H3C6, H3C8, H3Y2, H4C1, H4C13, H4C15, H4C3, H4C4, H4C8, H6PD, HACD3, HAND1, HAND2, HAO1, HAUS5, HAX1, HBA1, HCK, HCLS1, HCN1, HCN2, HCRT, HDAC1, HDAC2, HDAC3, HDAC4, HEG1, HELLS, HEMK2, HERPUD1, HES5, HEXB, HFE, HGF, HIP1, HIP1R, HIPK4, HK3, HLA-B, HLA-DOA, HLA-DRA, HLA-E, HLA-F, HLA-G, HMGA2, HMGCS2, HMOX1, HNF1A, HNF4A, HNRNPA2B1, HNRNPC, HNRNPF, HNRNPU, HOMER2, HOXA5, HOXA9, HOXB3, HOXB7, HPCA, HPSE, HR, HS3ST3A1, HSD11B2, HSD17B7, HSD3B2, HSF1, HSP90AA1, HSP90B1, HSPA1A, HSPA1L, HSPB2, HSPBAP1, HSPBP1, HSPD1, HTATSF1, HTR2B, HUS1, HYAL1, HYKK, HYOU1, ID1, IDH2, IDH3A, IDH3B, IDNK, IDO1, IFI16, IFI27, IFITM5, IFNA1, IFNA13, IFNA14, IFNA17, IFNA6, IFNG, IFT140, IFT172, IFT20, IFT43, IFT81, IGF1R, IGF2, IGF2BP3, IGF2R, IGFBP4, IGFBP7, IGLL1, IKBIP, IKBKB, IL10, IL12A, IL12RB1, IL17B, IL17F, IL18R1, IL19, IL1A, IL1B, IL1R1, IL2, IL20RA, IL23A, IL23R, IL33, IL36RN, IL4, IL6, IL6R, IL7, IL7R, IL9R, ILDR1, ILF2, INCENP, ING2, INHBA, INHBB, INO80, INO80E, INPP5K, INS, INSIG1, INSR, INTS3, IQGAP1, IQGAP3, IRAK1, IRAK3, IRF4, IRF6, IRS1, IRS2, IRX3, ISG20, ISL1, ITGA10, ITGA6, ITGA7, ITGA9, ITGAE, ITGAV, ITGAX, ITGB1, ITGB1BP1, ITGB3BP, ITGB4, ITGB5, IZUMO1R, JAG2, JAML, JTB, KANK1, KANK2, KASH5, KAT2A, KAT5, KAT8, KBTBD8, KCNA1, KCNA5, KCNAB2, KCNAB3, KCNC3, KCND3, KCNE4, KCNH1, KCNH2, KCNIP2, KCNJ11, KCNJ16, KCNJ3, KCNJ6, KCNK1, KCNK15, KCNK18, KCNK2, KCNMA1, KCNN2, KCNRG, KCP, KDM4C, KHDC3L, KHDRBS1, KIAA0319, KIF11, KIF12, KIF19, KIF21B, KIF25, KIF2A, KIF3A, KIF3B, KIF5A, KIF5B, KIF9, KIR2DS5, KIT, KLF4, KLHL18, KLHL40, KLK6, KLRC3, KMT5B, KNG1, KPNA3, KPNA7, KPNB1, KPTN, KRT13, KRT18, KRT40, KRT84, KRTAP1-4, KRTAP19-5, KRTAP4-4, KRTAP7-1, LACRT, LACTB2, LAMA2, LAMC2, LAMP1, LAMP2, LAMTOR5, LARP4B, LARP7, LAT, LAT2, LBP, LCK, LCLAT1, LCMT1, LCT, LDB1, LDHC, LDLR, LEF1, LEMD2, LEP, LETMD1, LGALS1, LGALS14, LGR4, LGR6, LHB, LHCGR, LHX1, LIAS, LIG1, LIMK1, LINC02210-CRHR1, LIPC, LMNA, LMOD2, LMOD3, LMX1A, LOX, LPAR1, LPAR4, LPIN1, LPO, LRFN3, LRIF1, LRP10, LRP4, LRP5, LRRC26, LRRC32, LRRC55, LRRK2, LRRTM2, LSR, LTBP3, LTC4S, LYN, M1AP, MACROH2A1, MACROH2A2, MADD, MAEL, MAFG, MAFK, MAL, MALSU1, MALT1, MANF, MAP1B, MAP1S, MAP2, MAP2K2, MAP2K5, MAP2K6, MAP2K7, MAP3K5, MAP3K7, MAP3K8, MAP6D1, MAPK1, MAPK12, MAPK14, MAPK3, MAPK7, MAPK8, MAPK8IP1, MAPK8IP2, MAPK9, MARCHF7, MARCHF8, MARCO, MASP2, MAVS, MBD3, MBIP, MBTPS1, MDH2, MDK, MDM2, MECP2, MED20, MEF2D, MEN1, MEPCE, MERTK, MET, MEX3D, MFHAS1, MGAT3, MGST3, MIB1, MIER3, MIF, MINPP1, MIOX, MKKS, MKNK1, MLEC, MLH1, MLYCD, MMP14, MMP15, MMP2, MMP3, MMP9, MMRN1, MMRN2, MOAP1, MOGAT2, MORC3, MORF4L1, MORF4L2, MPC1, MPC1L, MPC2, MPDZ, MRGPRX2, MRM2, MRNIP, MRPL18, MRPL30, MRPL34, MRPL52, MRPS18A, MRPS21, MSH2, MSH3, MSH4, MSI2, MSL1, MSL2, MST1R, MSTN, MSX1, MT-ND4, MT-ND6, MT1X, MTM1, MTNR1B, MTPAP, MTPN, MTRR, MUL1, MVB12A, MXD4, MYBBP1A, MYC, MYH14, MYO1E, MYO1F, MYO1H, MYO3A, MYO5A, MYO5B, MYO7B, MYOC, MYOCD, MYOZ2, N4BP2, NAF1, NAPEPLD, NAXE, NBN, NCDN, NCF1, NCKAP1L, NCOA3, NCOR1, NCSTN, NDE1, NDNF, NDP, NDRG4, NDUFA2, NDUFA8, NDUFAF2, NDUFB3, NDUFB6, NDUFC2, NDUFS2, NDUFS5, NDUFS6, NDUFV1, NECAP1, NECAP2, NECTIN1, NECTIN3, NEDD4, NEK6, NF1, NFATC2, NFATC4, NFE2L2, NFKB1, NFU1, NFYB, NGEF, NHERF1, NIN, NIPBL, NKRF, NKX2-5, NLE1, NLGN1, NLN, NLRP12, NLRP5, NLRP6, NLRP8, NLRX1, NME1, NME5, NOC2L, NOD1, NOD2, NOG, NOL11, NOL3, NOS1, NOS3, NOTCH2, NOTCH2NLA, NOX4, NPHP3, NPHP4, NPHS2, NPM1, NPNT, NR1D1, NR1D2, NR3C1, NR4A3, NRARP, NRAS, NRG4, NRP1, NSD1, NSD2, NSF, NSG2, NSL1, NSMF, NSUN4, NT5C1A, NTRK2, NUCB1, NUDT1, NUDT19, NUDT2, NUMA1, NUP153, NUP214, NUP98, NUPR1, NXF1, NXF3, OASL, OBSCN, OBSL1, ODF2, ODF2L, OGA, OMA1, OOEP, OPALIN, OPCML, OPRD1, OPRM1, OR10J1, OR10J5, OR10X1, OR13C4, OR13C8, OR1N1, OR1N2, OR2AG1, OR2F2, OR4L1, OR56B4, OR5M1, ORAI1, ORC4, OS9, OSBP, OSBPL5, OSBPL8, OSBPL9, OSM, OSR2, OTC, OXCT1, OXT, OXTR, P2RX4, P2RY2, P2RY4, P4HA1, P4HB, PABPN1, PACSIN3, PAFAH1B1, PAFAH1B2, PAH, PAK1, PAK4, PAK5, PALLD, PALM, PANX1, PARK7, PARP1, PARP8, PAX6, PBLD, PBX2, PCID2, PCK1, PCNT, PCOLCE, PCOLCE2, PDAP1, PDE12, PDE6B, PDE6C, PDE6G, PDE7B, PDGFC, PDGFRB, PDLIM2, PDPN, PDS5B, PDZD8, PECR, PEF1, PELI1, PELO, PER1, PF4V1, PFKFB2, PFKP, PFN1, PGAM2, PGK1, PGP, PGR, PGRMC1, PHB2, PHF19, PHF6, PHLDA2, PHOSPHO1, PHYH, PIERCE2, PIEZO1, PIK3AP1, PIK3C2B, PIK3C3, PIK3CA, PIK3CB, PIK3CG, PIK3R1, PIK3R4, PIKFYVE, PIM3, PIN1, PINK1, PISD, PJVK, PKD1L2, PKM, PKP3, PLA2G10, PLA2G12A, PLA2G1B, PLA2G4A, PLA2G4F, PLA2G6, PLA2R1, PLBD2, PLCB2, PLCG2, PLCL1, PLD2, PLD6, PLEC, PLEKHF1, PLEKHG3, PLGLB2, PLIN5, PLK1, PLK3, PLK5, PLN, PLPP3, PLSCR5, PLXNA3, PMS2, PMVK, PNMT, PNPLA8, PNPT1, POGLUT1, POLD4, POLE3, POLE4, POLK, POLR2G, POLR2J, POLR3A, POM121C, POMC, POPDC1, POU1F1, POU3F2, POU4F1, PPARA, PPARD, PPARGC1A, PPFIA3, PPIE, PPM1B, PPM1N, PPP1CA, PPP1CC, PPP1R12A, PPP1R15A, PPP1R2B, PPP1R35, PPP1R3C, PPP1R3F, PPP1R9B, PPP2R2A, PPP2R5C, PPP3CA, PPP3CB, PPP3R1, PPP3R2, PPP4R4, PPT1, PRDM15, PRDM16, PRDM2, PRDM6, PRDX5, PRF1, PRICKLE1, PRKAA1, PRKACA, PRKACB, PRKAG1, PRKAG2, PRKAR1A, PRKCB, PRKCD, PRKCG, PRKCI, PRKCZ, PRKDC, PRKG1, PRKN, PRMT1, PRNP, PRODH, PRODH2, PROX1, PRPF39, PRRX1, PSEN1, PSENEN, PSIP1, PSMA2, PSMA3, PSMA7, PSMB10, PSMB11, PSMB2, PSMB4, PSMB6, PSMB8, PSMB9, PSMC3, PSMC6, PSMD1, PSMD12, PSMD13, PSMD14, PSMD4, PSMD7, PSMD9, PSME2, PSME4, PSMF1, PSMG2, PSTK, PSTPIP1, PTEN, PTGDS, PTGER4, PTGFR, PTGIS, PTGS2, PTH, PTK2, PTPN11, PTPN2, PTPN3, PTPN6, PTPRC, PTPRD, PTPRJ, PTPRN, PTPRT, PTX3, PUM2, PVALEF, PVR, PYCARD, PYCR3, PZP, RAB11FIP2, RAB11FIP3, RAB11FIP4, RAB11FIP5, RAB14, RAB17, RAB20, RAB21, RAB27A, RAB28, RAB29, RAB39B, RAB3C, RAB3IP, RAB5A, RAB5C, RAC1, RAC2, RAC3, RACGAP1, RACK1, RAD18, RAD21, RAD51C, RAD54L2, RAD9A, RAD9B, RAF1, RAG2, RALBP1, RANBP2, RAPGEFL1, RAPSN, RARG, RASAL3, RASGEF1B, RBBP4, RBBP5, RBBP7, RBCK1, RBM4, RBP2, RCC1, RCC2, RCOR2, RDX, RECQL5, RELA, RELB, RELL2, REN, REST, RET, RETREG1, RFC5, RFLNA, RGL1, RGL2, RGPD8, RGS2, RGSL1, RHAG, RHEX, RHO, RHOA, RHOBTB3, RHOC, RIF1, RIMS2, RINL, RIPK2, RIPOR2, RNASE10, RNASE11, RNASE12, RNF152, RNF157, RNF168, RNF207, RNF215, RNGTT, ROBO2, RORA, RORC, RPL11, RPL12, RPL13, RPL15, RPL21, RPL22L1, RPL27, RPL28, RPL35, RPL3L, RPL9, RPP38, RPS27, RPS6KA2, RPS8, RPTOR, RRAGD, RRM2, RRM2B, RRP36, RRS1, RSPH9, RTN4, RTN4R, RUFY1, RUNX3, RUVBL2, RXRA, RXRB, RYR2, S100B, S100G, S1PR4, SAFB2, SANBR, SAP30, SAR1B, SASH3, SASS6, SAV1, SBDS, SCAMP5, SCARA3, SCFD1, SCN2B, SCN5A, SCN9A, SCX, SCYGR7, SDC2, SDC4, SDHAF3, SEC13, SEC31A, SEC61A2, SEH1L, SEL1L, SELENOK, SELENOM, SELENOV, SEMA4B, SEMA4C, SEMA4D, SEMA4F, SEMA4G, SEMA5A, SEPHS1, SEPTIN6, SERINC5, SERPINB1, SERPINB6, SERPINF1, SFRP1, SFXN3, SGSM1, SGSM3, SH3YL1, SHANK3, SHH, SHISA6, SHISA9, SHLD2, SHMT2, SHOX2, SIAH2, SIGLEC16, SIK1, SIN3A, SIRT1, SIRT7, SIX1, SIX2, SKI, SKIC8, SKP1, SLAMF1, SLAMF8, SLC10A1, SLC11A1, SLC12A2, SLC12A5, SLC12A7, SLC17A5, SLC17A7, SLC18A2, SLC19A1, SLC1A1, SLC24A4, SLC25A12, SLC25A4, SLC25A42, SLC26A1, SLC26A2, SLC26A3, SLC26A5, SLC26A6, SLC27A1, SLC27A2, SLC27A4, SLC27A5, SLC28A1, SLC2A10, SLC2A3, SLC2A8, SLC34A2, SLC35B4, SLC38A1, SLC38A10, SLC39A12, SLC39A14, SLC39A6, SLC41A1, SLC43A1, SLC44A1, SLC45A1, SLC46A2, SLC4A3, SLC5A10, SLC6A1, SLC6A11, SLC6A20, SLC6A3, SLC7A11, SLC7A13, SLC9A1, SLC9B1, SLC9B2, SLF1, SLIRP, SLIT1, SLITRK3, SLN, SLU7, SLX1B, SMAD3, SMAD4, SMAD6, SMARCAD1, SMARCC1, SMARCE1, SMC1A, SMC5, SMCHD1, SMG1, SMG5, SMO, SMPD1, SMPD3, SMPDL3B, SMURF1, SMURF2, SNCA, SNF8, SNRPD1, SNRPE, SNRPF, SNTA1, SNX10, SNX12, SNX18, SOCS1, SOCS4, SOCS5, SOCS7, SOD2, SORBS1, SORT1, SOS1, SOS2, SOX1, SOX11, SOX13, SOX30, SOX4, SOX6, SOX9, SP100, SPAG5, SPATA46, SPDYE15, SPEN, SPHK1, SPHK2, SPI1, SPICE1, SPINK5, SPN, SPRR2D, SPTBN2, SPTLC3, SRC, SRF, SRFBP1, SRGAP2, SRI, SRPRB, SRRM4, SSB, SSC4D, SSH2, SSPN, SSTR2, SSUH2, ST3GAL2, ST3GAL3, ST6GAL1, ST6GALNAC3, ST8SIA4, STAB1, STAMBP, STAR, STBD1, STIM2, STK39, STMN1, STOM, STOX1, STRN3, STS, STX16, STX1B, STX3, STX8, STXBP5, SUCLA2, SUFU, SUMO1, SV2A, SVBP, SVIP, SWAP70, SYK, SYNE3, SYNE4, SYNJ1, SYNJ2, SYNPO, SYNRG, SYT1, SYT2, SYT4, SYT6, SYVN1, TAAR1, TACR1, TACSTD2, TAF10, TAF13, TAF5L, TAOK1, TAOK2, TARBP2, TARS1, TAS2R38, TAX1BP3, TBC1D1, TBC1D10C, TBC1D13, TBC1D16, TBC1D20, TBC1D21, TBC1D8, TBCA, TBCD, TBX1, TBX21, TBXT, TCEA2, TCF15, TCF7L1, TCF7L2, TCP1, TCP10L, TCTA, TCTN2, TDP1, TDRD12, TEAD1, TEAD2, TECRL, TENT5B, TET1, TET3, TEX11, TEX15, TF, TFAP2B, TFDP1, TFDP2, TFEB, TFIP11, TFPT, TGFA, TGFB1, TGFB3, TGFBR1, TGFBR3, THADA, THBS1, THEM4, THPO, THRA, THY1, TICAM1, TIE1, TIMP3, TIPIN, TK1, TKFC, TLE6, TLL2, TLR1, TLR4, TLR9, TMC8, TMED10, TMED2, TMED3, TMEM109, TMEM201, TMEM33, TMEM45A, TMIGD2, TMTC2, TNC, TNF, TNFRSF11A, TNFRSF13C, TNFRSF19, TNFRSF1A, TNFSF18, TNRC6C, TOMM70, TONSL, TOR1A, TP53, TP53I3, TP53RK, TPCN2, TPH1, TPP1, TPPP, TPR, TPRKB, TRAF1, TRAF2, TRAF3IP2, TRAF5, TRAF6, TRAPPC1, TREX1, TRH, TRHDE, TRIAP1, TRIM14, TRIM25, TRIM33, TRIM45, TRIM58, TRIP11, TRIP4, TRIT1, TRMT10B, TRPC4, TRPC5, TRPM5, TRPV1, TRPV4, TRPV6, TSC1, TSC2, TSC22D4, TSG101, TSLIG3A, TSPY3, TSSK4, TTC21B, TTL, TTPA, TTR, TTYH1, TUBA1B, TUBA1C, TUBA3C, TUBA3D, TUBA4A, TUBB, TUBB1, TUBB2B, TUBB6, TUBB8, TUBG2, TWIST1, TXLNG, TXNDC5, TXNIP, TXNRD1, TYR, TYW2, TYW3, UBA52, UBAP2L, UBC, UBD, UBE2R2, UBE2S, UBE4B, UBL4B, UCHL5, UCMA, UCN, UCN3, UFL1, UGCG, UGT1A8, UGT2B15, UGT2B7, ULBP3, UNC13B, UPF1, UQCC6, UQCRC1, UQCRH, UQCRQ, USB1, USHBP1, USP16, USP17L3, USP18, USP19, USP37, UTY, VAMP2, VAMP8, VAV3, VCP, VDR, VEGFA, VEGFB, VEGFC, VEGFD, VLDLR, VPS28, VPS33B, VPS4B, VPS51, VPS53, VRK3, VSIG4, VSTM2L, VTI1A, VTN, WASF3, WDFY1, WDPCP, WDR1, WDSUB1, WFDC9, WFS1, WIPF1, WIPI1, WNK2, WNT10A, WNT10B, WNT11, WNT16, WNT2, WNT2B, WNT3A, WNT4, WNT5A, WNT7A, WRAP53, WWP1, XIAP, XIRP1, XKR9, YAP1, YES1, YOD1, YTHDF3, YWHAE, ZBTB1, ZBTB16, ZBTB18, ZBTB7B, ZC3H12A, ZC3H12C, ZC3H8, ZDHHC20, ZDHHC3, ZDHHC8, ZEB1, ZER1, ZFPM1, ZFYVE26, ZFYVE27, ZMIZ1, ZNF25, ZNF592, ZNF598, ZNF706, ZNF830, ZP3, ZPR1, ZWINT
